Paper: PMC12896350
Gene lists read by software from the paper's tables and supplementary files (Rummagene). Names were converted to human gene symbols, whatever the organism studied; row order is not kept.

Column: 12933_2025_Article_3074.nxml-Table_1-Nearest_gene
Genes (15): ADAMTSL3 ADGRG6 CCDC91 COL11A1 EYA2 GYPA IGFBP3 ITGB8 JAZF1 PTCH1 TCP11 TEAD1 TFAP4 TNFRSF11A WSCD2

Column: 12933_2025_3074_MOESM1_ESM.xlsx-Supplementary_Table_1-Unnamed_13
Genes (1222): AAK1 ABCA6 ABCB4 ABCC1 ABCG5 ABHD15 ABR ABRACL ACAN ACBD4 ACHE ACO2 ACSL3 ACSM3 ACSS2 ACVR2A ADAM12 ADAM17 ADAM28 ADAMTS10 ADAMTS17 ADAMTS19 ADAMTS3 ADAMTS5 ADAMTS6 ADAMTS8 ADAMTSL3 ADAMTSL4 ADAP2 ADCY3 ADCY5 ADCY9 ADGRD1 ADGRG6 ADGRV1 ADO AEBP2 AFAP1 AFAP1L2 AFG2A AGFG1 AGPAT1 AGRN AIG1 AK3 AKAP13 AKR1C1 AKT3 ALX4 AMOTL2 ANAPC10 ANAPC4 ANK3 ANKFN1 ANKH ANKLE1 ANKRD9 ANO1 ANO3 ANP32B ANPEP ANTXR1 AOPEP AP1S3 AP3B1 AP4E1 APC APOC2 APOLD1 AQP1 ARF3 ARHGAP12 ARHGAP24 ARHGAP32 ARHGAP33 ARHGEF12 ARHGEF40 ARID1A ARID3A ARID4B ARID5B ARIH2 ARL11 ARL14EP ARRDC2 ARSG ARSJ ASAP1 ASPSCR1 ASTN2 ASXL2 ATAD2 ATAD2B ATAD5 ATF1 ATF7 ATP6V0E1 ATP9A ATXN10 AUTS2 AVL9 AXIN1 AXIN2 B3GNT8 B4GALNT3 BAIAP2 BANF2 BBC3 BBS7 BBS9 BCKDHB BCL11A BCL2L11 BCL2L2-PABPN1 BCL6 BCL7B BCL9 BEND6 BHLHE40 BIRC6 BLMH BLTP3A BMAL1 BMP2 BMP6 BMPR1A BNC2 BOC BOD1 BOD1L1 BPGM BPTF BRAF BRD3 BST2 BSX BUB3 C10orf71 C16orf95 C17orf67 C1QTNF8 C2orf42 C4orf17 C6orf58 CABLES1 CABLES2 CACHD1 CACUL1 CADPS2 CAMK1D CAMKK2 CAMKMT CAPZA1 CAPZB CARD8 CATSPERB CBFA2T2 CBR3 CBX6 CBX7 CC2D1B CCDC127 CCDC198 CCDC3 CCDC33 CCDC47 CCDC50 CCDC6 CCDC66 CCDC88A CCDC9 CCDC91 CCND2 CCND3 CCNE1 CD2AP CD68 CD79B CDC16 CDC42EP3 CDC5L CDK17 CDK6 CDKN1A CDKN1B CDON CDS2 CELF1 CELF4 CELF6 CELSR2 CENPO CENPP CEP112 CEP120 CEP135 CEP170 CEP192 CEP63 CEP95 CERK CFAP299 CFAP36 CFAP418 CFAP61 CFDP1 CGA CHAF1B CHCHD3 CHCHD7 CHD1L CHD7 CHD8 CHST3 CHSY1 CIAO3 CIMAP1A CKAP4 CLDN14 CLDN20 CLEC3A CLOCK CLXN CMIP CNBD2 CNIH3 CNOT4 COG6 COG8 COL11A1 COL11A2 COL12A1 COL15A1 COL1A2 COL24A1 COL27A1 COL2A1 COL6A1 COL6A2 COL8A1 COL9A2 COLEC12 COLGALT2 COPB1 COPG1 COPZ2 CORO6 CORO7 COX7A2L CPAMD8 CPE CPED1 CPN2 CPNE3 CPZ CRADD CRCP CREB3L2 CREB5 CREBRF CRIM1 CRIP1 CRIP3 CRISPLD1 CRISPLD2 CRYZL1 CSGALNACT1 CSMD1 CTBP2 CTC1 CTDSP2 CTIF CUBN CUL1 CUX1 CWF19L1 CXXC5 CYBA CYBRD1 CYP11B1 CYP19A1 CYP26A1 CYP3A7 CYTL1 DAAM2 DAB2 DACT2 DAZAP2 DBX1 DCAKD DCBLD1 DCPS DCST1 DDAH1 DENND1A DENND2A DENND4A DENND5B DGKH DHFR DHRS7 DICER1 DIDO1 DIPK1A DIS3L2 DKK3 DLC1 DLEU7 DLG5 DLK1 DMAC2 DMP1 DNAAF9 DNAI4 DNALI1 DNM3 DNMT1 DNMT3A DOC2A DOCK3 DOCK9 DOK7 DOP1A DOT1L DPEP1 DRAM1 DRC11L DROSHA DSCAM DSCC1 DSE DTL DUSP1 DVL3 DYM DYRK4 DYSF E2F7 EBF1 EBLN2 ECE1 ECE2 ECM2 EDEM2 EDEM3 EDNRB EEF1AKMT1 EFCAB13 EFCAB8 EFEMP1 EIF2AK3 EIF3H EIF4E2 EIF4G3 ELN EMILIN3 EML6 ENPP2 EPB41L2 EPB41L5 EPHA2 EPHB1 EPO ERBB4 ERC1 ERG ERGIC1 ERGIC2 ERRFI1 ESR1 ESR2 ETS1 ETV1 ETV6 EVA1B EXOSC10 EXOSC9 EYA4 EZH1 FADS1 FAF1 FAIM FAM110C FAM120A FAM124B FAM178B FAM193B FAM234B FAM53B FAM76B FANCC FANCE FAR2 FARP2 FBN1 FBN2 FBP2 FBXO27 FBXW11 FBXW8 FCHO2 FER FERD3L FEZ2 FGD5 FGF18 FGFR2 FGFR3 FGFR4 FGFRL1 FHIP1A FHL2 FHL3 FIBP FIGN FKBP5 FKBP6 FLI1 FLNB FN1 FNDC3B FNDC9 FOSL2 FOXC1 FOXD2 FOXK2 FOXL1 FOXM1 FOXO1 FOXO3 FOXP2 FOXP4 FRY FRYL FRZB FST FSTL1 FUBP3 FXR2 FZD9 GAB1 GAL GALR1 GAPVD1 GAS7 GASK1A GCK GCKR GCLC GDF5 GFPT2 GGACT GHR GHRHR GHSR GIGYF2 GIP GLCCI1 GLI2 GLI3 GLIS1 GLIS2 GLS GLS2 GLT8D2 GMDS GMNC GNA12 GNAS GNG7 GNL3 GNPTAB GOLGA3 GPIHBP1 GPNMB GPR19 GRB10 GRB2 GRID1 GRK3 GRK5 GRM1 GSDMC H2AJ H6PD HABP4 HAPSTR1 HAS2 HCN1 HCRTR1 HDAC11 HDAC9 HDGFL1 HECTD2 HES7 HEY2 HHIP HIF1AN HIVEP3 HLA-DRB1 HLX HMGA1 HMGA2 HMGN1 HMGXB4 HMHB1 HNF1A HNRNPD HNRNPK HOOK2 HORMAD2 HPD HRCT1 HS6ST3 HSD17B3 HSD17B6 HSDL2 HSPG2 ID4 IER2 IFT43 IGF1 IGF1R IGF2 IGF2BP1 IGF2BP2 IGF2BP3 IGFBP4 IL11 IL11RA IL16 IL20RB IL40 ILRUN INO80 INO80C INPP4A INS-IGF2 INSR IPPK IQGAP1 ISG20 ITGA9 ITGB8 ITPK1 ITPR3 JADE1 JADE2 JAZF1 JMJD1C JUP KANK1 KANK2 KANSL1L KANSL2 KCNE2 KCNE4 KCNH2 KCNJ12 KCNJ15 KCNJ16 KCNJ2 KCNK5 KCNK9 KCNMA1 KCNMB4 KCNQ1 KCTD5 KCTD9 KDM1A KDM2A KDM7A KHNYN KIAA1614 KIF1A KIF1B KIF7 KIZ KLF11 KLF3 KLHL22 KTN1 L3MBTL3 LAMA2 LAMC1 LATS2 LBH LCORL LECT2 LEKR1 LETM1 LHPP LILRB5 LIMD1 LIN28A LLGL1 LMF1 LMNA LMO1 LOXL1 LOXL2 LOXL4 LPAR1 LPAR6 LPP LRCH1 LRP1 LRP1B LRRC43 LRRK1 LSAMP LST1 LTBP1 LTBP2 LTBP4 LUM LYPLAL1 LYZL1 M6PR MACIR MACO1 MAFK MAGI1 MAP2K2 MAP2K6 MAP3K1 MAP3K3 MAP4 MAP4K4 MAP6D1 MAPK13 MAPKBP1 MARK3 MAST2 MATN1 MATN3 MAU2 MAX MBNL1 MC3R MCL1 MCMBP MCPH1 MCTP2 MECOM MED13 MED13L MED20 MED31 MEF2D MEGF9 MEP1B MEPE METTL8 MFAP2 MGMT MGRN1 MGST3 MICOS10-NBL1 MIMS2 MKNK2 MKX MLH1 MLLT1 MLPH MMAB MMP14 MN1 MOCS1 MPHOSPH6 MPPED2 MROH1 MRPL28 MSRB3 MTERF4 MTMR11 MUSK MXD4 MYBL1 MYBL2 MYEOV MYH7 MYMK MYO1F MYO9A MYO9B MYPN N4BP2 N4BP2L2 NACA2 NAP1L4 NASP NCOA1 NCOR2 NECTIN3 NEK8 NFAT5 NFATC1 NFATC4 NFE2L1 NFIB NFIC NFKBIA NIPBL NISCH NKAIN2 NME2 NME9 NOG NOL9 NOP58 NOTCH4 NPAS3 NPPC NPR2 NPR3 NPY NR2E3 NR3C1 NR4A2 NR5A2 NSD1 NSD2 NUCKS1 NUCLEOLIN NUDT6 NUMA1 NUP37 NYAP2 ODAD2 ODF2L OR2K2 OSGIN1 OSR1 OSTN OTUD1 OVCA2 P3H2 P4HA2 PACSIN2 PAN2 PAPLN PAPPA PAPPA2 PARD3 PARN PARP11 PARP12 PAX9 PBX4 PCDHGC4 PCGF5 PCOLCE2 PCSK1 PCSK5 PCSK6 PDE10A PDE11A PDE1A PDE3A PDE4D PDE4DIP PDE5A PDE6A PDE8A PDIK1L PDPK1 PDPN PDXDC1 PELI2 PGP PGPEP1L PGR PGS1 PHC2 PHF2 PHF21A PHGDH PHKG1 PI15 PIEZO1 PIGC PIK3C2A PIK3R1 PIP4K2B PITX1 PKD1 PKHD1L1 PKN2 PLA2G6 PLAG1 PLCD4 PLCL1 PLD3 PLEC PLEKHA1 PLEKHA4 PLEKHG4 PLEKHM3 PLOD2 PML PNKD PNMA8A POLA2 POLD3 POLR1F POLR3E POU1F1 PPARD PPL PPM1B PPP1R21 PPP1R3C PPP2R2A PPP2R2D PPP2R3A PPP2R5A PPP2R5E PPP3R1 PPP6R3 PRDM4 PRDM5 PRDX3 PREX1 PRKACA PRKAR2A PRKCA PRKCZ PRKG1 PRKG2 PRR12 PRR16 PRR19 PRRX1 PRTFDC1 PSMA8 PSME2 PSORS1C2 PSTPIP1 PTCH1 PTEN PTH1R PTH2R PTHLH PTP4A2 PTPN1 PTPN13 PTPN14 PTPN9 PTPRF PTPRG PTPRJ PTPRM PTPRN PTPRU PTX4 PXDN PXMP4 QKI QSOX2 RAB11FIP4 RAB18 RAB27A RABGAP1 RABGAP1L RAD51B RALGAPA1 RAPGEF1 RAPGEF2 RARA RARB RBBP6 RBFOX1 RBL2 RBMS1 RBMS3 RBPMS RDX REEP3 RERE RERG REST RETREG2 RFC1 RFLNA RFT1 RGMA RGS3 RHOC RIBC2 RIMKLB RMND1 ROCK2 ROR2 RORA RPS9 RRBP1 RREB1 RRP15 RRP36 RSF1 RSPO2 RSRC1 RTL1 RUNX3 RYBP RYK SAMD4A SAMD9 SARS2 SATB2 SBF2 SBNO1 SCAF4 SCARA3 SCMH1 SCP2 SCRIB SCUBE1 SDC1 SDR16C5 SEMA3D SEMA4D SEMA6D SENP2 SENP6 SERGEF SERPINA1 SERPINE1 SERPINE2 SERPINF1 SERPINH1 SETBP1 SETD2 SFMBT2 SFRP1 SFRP4 SFTPA2 SH2B3 SH3PXD2A SH3YL1 SIK3 SIM2 SIRT6 SIX1 SIX5 SKOR2 SKP2 SLBP SLC16A7 SLC16A9 SLC17A2 SLC1A5 SLC22A3 SLC23A3 SLC25A21 SLC25A37 SLC2A9 SLC35E3 SLC35F5 SLC38A1 SLC38A2 SLC38A4 SLC39A14 SLC39A8 SLC44A2 SLC4A9 SLC6A12 SLC7A1 SLC8A3 SLC9A4 SLCO1C1 SLF2 SLIT3 SMAD3 SMAD6 SMAD7 SMARCA4 SMARCA5 SMCHD1 SMG6 SMIM14 SMIM23 SMLR1 SMO SMOC1 SMOC2 SMOX SNAI1 SNRNP70 SNTB1 SOCS2 SOCS5 SORBS2 SOST SOX11 SOX5 SP1 SP3 SPAG6 SPART SPATA31C2 SPC25 SPG7 SPON1 SPPL3 SPR SPRED1 SPRY4 SPRYD3 SPTBN1 SPTY2D1 SRCAP SREBF1 SREBF2 SRFBP1 SRSF12 SRSF9 SSBP3 SSBP4 SST SSTR2 ST3GAL1 STC2 STIMATE STK4 STOML1 STPG4 STRADB SUCLG2 SUFU SUPT3H SUSD5 SYN3 SYNE1 SYT17 SYTL2 TAB1 TACC3 TAF2 TAF4 TANC1 TARS1 TASP1 TBC1D14 TBCD TBX15 TBX18 TBX20 TBX3 TBXT TC2N TCF4 TCF7L2 TEAD1 TENT2 TENT4A TENT5A TET1 TET2 TET3 TG TGFB2 TGFB3 TGFBR3 THADA THBS2 THOC1 THRB TIMP2 TIPE3 TLCD5 TLDC2 TLE1 TLE3 TLK1 TLK2 TLN2 TLR6 TMC3 TMCC1 TMED7 TMEM106B TMEM131L TMEM176A TMEM259 TMEM270 TMEM43 TMEM52B TNC TNP1 TNRC18 TNRC6A TOGARAM1 TOP1 TOX TOX4 TP53 TPCN2 TPO TPX2 TRA2B TRIM10 TRIM29 TRIM49D1 TRIM6-TRIM34 TRIM7 TRIOBP TRIP11 TRMT44 TRPS1 TSEN15 TSPAN3 TSPAN9 TTC13 TTC28 TTC3 TTLL12 TULP4 TUT7 TWIST1 TXN TXNL1 TXNL4B UACA UBE2D2 UBE4B UBL3 UBP1 UBR1 UGGT1 UHRF1 ULK4 UNKL UPF2 USP10 USP3 USP34 USP36 USP49 USP7 UTP6 UTRN UXS1 VGLL2 VILL VTA1 VTI1A WAC WBP1L WDR81 WNT1 WNT10B WNT3 WNT4 WNT5A WNT7B WNT9A WWC2 WWOX XPO7 XRCC6 XRRA1 YWHAB ZBTB20 ZBTB24 ZBTB34 ZBTB38 ZBTB4 ZBTB42 ZBTB7C ZC3H11A ZC3H11B ZC3H14 ZC3HC1 ZCCHC24 ZCCHC8 ZDHHC5 ZDHHC7 ZFAT ZFHX3 ZFHX4 ZFP1 ZHX2 ZMAT3 ZMIZ1 ZNF142 ZNF169 ZNF318 ZNF354C ZNF366 ZNF384 ZNF420 ZNF423 ZNF438 ZNF462 ZNF471 ZNF483 ZNF485 ZNF507 ZNF518A ZNF521 ZNF536 ZNF575 ZNF608 ZNF628 ZNF638 ZNF652 ZNF678 ZNF687 ZNF704 ZNF710 ZNF76 ZNF799 ZNF804A ZNF827 ZNF878 ZRANB2 ZRANB3 ZSCAN10 ZWILCH ZZEF1

Column: 12933_2025_3074_MOESM2_ESM.xlsx-Supplementary_Table_2-Unnamed_13
Genes (550): ABCB5 ABI1 ACAN ACTRT2 ADAMTS10 ADAMTS17 ADAMTS19 ADAMTS3 ADAMTS5 ADAMTS7 ADAMTSL3 ADGRG6 ADGRL2 ADHFE1 AFF3 AHDC1 AK9 AKR1C1 AKT3 ANAPC1 ANGPT2 ANKRD9 ANXA11 AP3B1 APPL2 ARHGAP15 ARHGAP25 ARHGAP26 ARHGAP31 ARHGEF28 ARID1B ARID5B ARSG ASTN2 ATAD2B ATAD5 ATP1B2 ATP5MC2 AVPR1B AZIN1 B4GALNT3 BABAM2 BACH1 BANP BCKDHB BCL7B BHLHE40 BICDL1 BIRC6 BMP2 BMP5 BMP6 BMP7 BMPR1A BNC2 BOD1 BRWD1 BSN C8orf34 CABCOCO1 CABLES1 CALCRL CALD1 CALHM6 CAMKK1 CAMSAP2 CAPZA1 CBFB CBX4 CCDC170 CCDC171 CCDC34 CCDC6 CCDC9 CCDC91 CCN2 CCN5 CCNT2 CCR3 CD109 CDC42 CDC42EP3 CDH2 CDKAL1 CDKN1A CEP120 CEP128 CEP63 CEP95 CFAP299 CFAP418 CFDP1 CHAF1B CIBAR2 CLIC4 CLMP CLYBL CMIP COL11A1 COL15A1 COL1A1 COL4A2 COL5A2 COL6A2 COL8A1 CORO1A CPE CPLANE1 CRADD CREB5 CRISPLD2 CRPPA CRYGS CSF1 CSNK1G2 CUL3 CUX1 CYTH3 CYTL1 DAAM2 DACT1 DBNL DCC DDX59 DGKH DIO2 DIP2A DIS3L2 DLX5 DMP1 DMTN DNMT3A DPEP2 DPF3 DUSP10 DYM DYNC1I1 DYSF EBF1 EBF2 EDEM3 EEF2K EFEMP1 EFR3B EIF2B2 EIF3H ELL2 EMID1 EML4 ENGASE ENPP2 ENTPD6 EPC1 ERAL1 ERG ERI1 ESR1 ETS1 ETV3L EVX1 EXOC6B EYA1 EYA2 F2R FAF2 FAM107B FAM111A FAM124B FAR2 FARP2 FBN1 FBN2 FBRS FBXW11 FER FES FGF18 FGFR3 FGFR4 FHOD3 FIBP FIGN FIP1L1 FLI1 FLNB FMN2 FN1 FOXJ2 FOXL1 FOXN1 FOXP1 FRY FTSJ3 GALNS GAREM1 GCKR GEN1 GFPT1 GFPT2 GHR GLCCI1 GLI2 GLIS1 GLIS3 GLTP GMDS GNA12 GNAI2 GPC6 GRB2 GREB1L GYG1 GYPA H1-3 H1-7 H6PD HAO1 HCRTR2 HDAC11 HDAC4 HELZ2 HERC1 HES7 HHAT HIVEP1 HLCS HLX HMGA2 HMGCLL1 HOXA10 HOXC9 HTR1D ID4 IFITM3 IGF1 IGF1R IGF2 IGFBP3 IL11 IL27 INKA2 INPP5A INSC INSIG2 INSR INSYN2B ISG20 ISL2 ISLR ISM1 ITGB8 ITPR2 JAZF1 KAT8 KCNE2 KCNJ15 KCNJ2 KCNK5 KCNK9 KCNQ1 KDELR3 KDM2A KDM3B KDM4C KIAA1755 KIF1B KISS1 KIZ KLF5 KLHL18 LCTL LFNG LHPP LHX3 LIN28A LIN28B LMX1B LOXL1 LOXL4 LPIN3 LRP5 LRRC36 LRRC38 LRRC45 LRRC56 LSM14A LTBP2 LYPLAL1 MAF MAFB MAML2 MAP4K5 MAPK8IP1 MARK3 MAST2 MATN3 MCM7 MCTP2 MECOM MED19 MEIS1 MEPE MGMT MGRN1 MIA3 MICAL2 MICALL2 MICOS10-NBL1 MKX MOXD1 MTCH2 MTMR11 MYEOV MYMK MYO1C MYOF MYPN NACA2 NCKAP5 NCOA6 NCOR2 NCR3 NDUFS4 NEDD4 NEK6 NET1 NFATC1 NFATC2 NFIB NFIC NFIX NFYC NGEF NMT1 NOG NOTCH4 NPR3 NRG1 NSD1 NT5C1B NT5C2 NT5E NTN1 NUCKS1 NUP54 OLA1 OR2B2 OR5M11 PAPPA PARP11 PATZ1 PCCB PCSK5 PDE11A PDE3A PDE3B PDE8A PDZRN3 PGS1 PHACTR2 PIAS4 PIEZO2 PIGL PITPNM2 PKD1L3 PKDCC PKP4 PLCD1 PLCE1 PLEKHA1 PLOD2 POFUT2 POLD3 POLR1F PPCDC PPHLN1 PPP1R3B PRDM13 PRDM5 PRDX3 PRF1 PRICKLE1 PRKCA PRKCH PRTFDC1 PTBP1 PTCH1 PTHLH PTPRF PTPRG PTRH2 QSER1 R3HDM2 RARG RASGRF2 RBPJ RCL1 RDH14 RETREG2 RFT1 RGL1 RICTOR RMI2 ROBO2 RORA RRBP1 RREB1 RSPO2 RSPO3 RSRC1 RUNX1 RUNX3 RYK SACK1C SAMD12 SATB2 SBF2 SBNO2 SCARF2 SEMA6D SERPINE2 SETD2 SFRP2 SFRP4 SGSM2 SH2B3 SH3PXD2B SH3YL1 SHISA4 SHMT1 SLC23A3 SLC38A2 SLC39A8 SLC40A1 SMAD1 SMAD3 SMAD6 SMG7 SMIM23 SMO SMOX SOAT1 SOCS2 SOX5 SOX6 SPATA31C2 SPEN SPPL3 SPRED1 SPTBN1 SRGAP1 SRSF3 SSBP3 SSH2 SSPN STC1 STN1 STX7 STXBP4 SUPT3H SVEP1 SVIL SYN3 SYNPO TAB2 TACR3 TAF4 TARS1 TBC1D10A TBC1D5 TBC1D8 TBCA TBX15 TBX18 TBX3 TBX4 TBX5 TBXT TCF4 TCP11 TEAD1 TEF TENT5A TES TET1 TEX29 TFAP4 TGFB1 THBS2 THRA TLE1 TLE3 TLN2 TMEM106B TMEM171 TNC TNFRSF11A TNFRSF11B TNFSF11 TNRC6A TOX TPX2 TRAF1 TRIM71 TRIOBP TRIP11 TRMT61B TRPM7 TRPS1 TSPAN3 TTC28 TWIST1 TXNL4B U2AF1 UBE2L3 UBTF UNC79 USP10 USP47 USP8 VANGL2 VEPH1 VGLL2 VIT VMP1 VRTN WDR25 WEE1 WNT4 WNT9A WSCD2 WWOX WWP2 YES1 ZC3HC1 ZCCHC24 ZDHHC7 ZFHX3 ZFP36L1 ZGPAT ZMIZ1 ZNF12 ZNF205 ZNF354C ZNF366 ZNF438 ZNF460 ZNF483 ZNF502 ZNF827
